Paper: PMC9574378
Source: Rummagene, which extracts columns of genes from supplementary tables. Genes are given as human symbols even where the study used another organism, and not in the table's order.

Column: can-21-4140_supplementary_data_suppsf1-sf8_st1-st3.docx-0-Primer_name
Caption: Click here for additional data file
Genes (18): SREBF2, FDFT1, HMGCR, CAV1, FASN, HMGCS1, HMGCS2, GAPDH, ABCB1, EGFR, LSS, ACAT2, FABP1, CPT2, FLOT1, ACLY, PPARA, ACSL1

Column: can-21-4140_supplementary_data_suppsf1-sf8_st1-st3.docx-1-Antibody
Caption: Click here for additional data file
Genes (8): FLOT1, CEBPD, AKT1, ABCB1, EGFR, CAV1, STAT3, GAPDH
